Paper: PMC5787419 (part 4 of 5)
Gene lists read by software from the paper's tables and supplementary files (Rummagene). Names were converted to human gene symbols, whatever the organism studied; row order is not kept.

Column: oncotarget-09-1063-s002.xlsx-Nerve_Tibial_GO-Unnamed_1
Caption: pairs of all tissues based on GO terms and KEGG pathways were shown in **Supplementary Table 1**
Genes (379): ACSM1, ADAM17, AGT, AKAP6, ALOX15, ANXA13, APOA1, APOBEC2, ASNS, ASRGL1, BBOX1, BMF, BMP7, CACNA1A, CALCA, CAMK2B, CARMIL1, CAV1, CAV3, CCR2, CD274, CD34, CDC50A, CDH22, CERS1, CFLAR, CHDH, CIB1, CLN6, CLTRN, CNTN2, CPEB2, CRHBP, CRIPTO, CTNS, CXCR2, CYP26C1, DCSTAMP, DDIT3, DLX1, DLX2, DMD, DMTN, DNAJB6, DRD1, DRD5, EAF2, EP300, EPHA2, EPHA5, F3, FADS1, FAH, FGF8, FLCN, FOXO4, FRZB, FST, FTO, GALC, GATA2, GATA3, GHRL, GNAQ, GNAS, GOLGA7, GPX2, GSK3A, GSK3B, GSTM2, GSTO1, GUK1, HARS2, HAS2, HAS3, HBEGF, HCLS1, HCRT, HES1, HEY2, HHEX, HIF1A, HPGD, HPRT1, HRC, IDI1, IFNG, IGF1, IHH, IL1B, IL23A, IL5RA, IL6, ILK, INPP5K, ITPR1, JAG1, JPH2, KCNA5, KCNE1, KCNMA1, KDM8, KHK, KYAT1, LEP, LIMD1, LMCD1, LPAR1, LRP6, LRRK2, LY6E, LYN, LYZ, MAL, MAP2K6, MAPK9, MAVS, MED12, MEF2C, MEPCE, MET, MOGAT2, MSH6, MT3, MYADM, MYC, MYH11, MYLIP, MYLK3, MYO7A, MYOCD, N4BP1, NACA, NADK, NADK2, NCMAP, NCOA6, NEDD4L, NEK8, NEUROD1, NF2, NKX6-1, NLGN1, NLRP12, NODAL, NOS2, NOTCH1, NOTCH4, NOX1, NPC2, NPPA, NPY, NPY5R, NR1H2, NR1H3, NR1H4, NSD2, NT5M, NTF3, NTHL1, NTRK3, NUP153, OBSCN, OXSM, P2RX7, P2RY2, P4HB, PAOX, PARP16, PARVA, PCK2, PCSK2, PCSK5, PDCD6, PDE3A, PDGFB, PDGFRB, PDPK1, PGR, PI3, PID1, PITPNM3, PKD1, PKP1, PLAG1, PLAT, PLCB1, PLCG2, PLGRKT, PLXNA4, PMEL, PNKP, PNMT, POLG, POR, PRDM1, PRDM6, PRIM1, PRKCH, PRKG1, PSMC5, PTCH1, PTEN, PTGR1, PTPN22, PVR, QDPR, RAB17, RACK1, RAD21L1, RAD51, RAMP2, RAP2A, RAPGEF2, RAPGEF3, RAPSN, RBP4, RCAN1, RDH10, RET, RETN, RFTN1, RND1, RNF10, ROBO1, ROCK1, RPL7A, RPS6KA2, RPS6KB1, RRAGB, RRAGC, RTF1, RUNX1, RYR2, RYR3, S100A7, SAT1, SCAP, SCARB1, SCGB1A1, SELENOP, SEMA4D, SEMA5A, SEMA6A, SEMA6D, SERPINC1, SERPINF1, SFRP1, SHH, SHMT1, SIPA1, SIRT1, SLC11A1, SLC12A2, SLC12A4, SLC1A3, SLC25A4, SLC27A2, SLC27A4, SLC30A1, SLC30A2, SLC35B1, SLC39A14, SLC51B, SLC5A6, SLC6A1, SLIT2, SMAD1, SMAD2, SMAD4, SMAP1, SMC3, SMPD3, SNCA, SNUPN, SNX10, SOCS5, SOD1, SOX4, SOX5, SOX9, SPACA3, SPATA18, SPDEF, SPI1, SPIDR, SPIRE1, SREBF1, SRGAP2C, SRSF12, SSH1, ST6GALNAC2, STAR, STARD5, STAT5A, STAT5B, STRA6, STX6, STXBP1, SYCP2, SYNDIG1, SYNE4, TAC1, TACR1, TADA3, TAOK3, TARBP2, TBCE, TBX2, TBX20, TBX5, TCF7L1, TDRD9, TERF2, TESC, TFAP2C, TGFB1, TGFB2, TGFBR1, TGM4, TGS1, THBS1, THPO, THRA, THRB, TIMP3, TIRAP, TKT, TLK2, TLR8, TNF, TNFSF4, TNKS, TNNT2, TPR, TRAF6, TRIB2, TRIM21, TRIM35, TRIM9, TRPC6, TSHZ3, TTN, TTPA, TUT4, TWIST1, TXNRD1, TYMS, TYRP1, UBR2, UGP2, UNC13B, UPF1, UQCRFS1, UTS2R, VDR, VEGFB, VHL, VLDLR, WNT11, WNT2B, WNT4, WNT6, WRAP53, WTIP, WWC1, XCL1, XRCC4, YY1, ZAP70, ZC3H8, ZEB2, ZFHX3, ZFPM2, ZHX2, ZNF830, ZNHIT6, ZNRF3, ZP3

Column: oncotarget-09-1063-s002.xlsx-Nerve_Tibial_KEGG-Table_S1_12_The_liquid_associated_gene_pairs_sorted_by_their_appearance_times_for_the_Nerve_Tibial_tissue_at_KEGG_pathways
Caption: pairs of all tissues based on GO terms and KEGG pathways were shown in **Supplementary Table 1**
Genes (11): ADCY9, CDH1, COL1A2, EIF4A3, FUCA2, HCLS1, HES1, HLA-DOB, LAMB1, MT1X, PRSS3

Column: oncotarget-09-1063-s002.xlsx-Nerve_Tibial_KEGG-Unnamed_1
Caption: pairs of all tissues based on GO terms and KEGG pathways were shown in **Supplementary Table 1**
Genes (11): FXR2, GP1BA, HCLS1, MAN2B2, NKX6-1, PDE4C, PTAFR, RAB8A, TRPM6, TUBB4A, XIAP

Column: oncotarget-09-1063-s002.xlsx-Skin_Sun_Exposed_Lower_leg_GO-Table_S1_13_The_liquid_associated_gene_pairs_sorted_by_their_appearance_times_for_the_Skin_tissue_at_GO_terms
Caption: pairs of all tissues based on GO terms and KEGG pathways were shown in **Supplementary Table 1**
Genes (415): ABCA1, ABCG1, ABHD6, ACACB, ACADM, ACAT1, ACE, ACOT13, ACSL1, ACSL3, ACVR1, ACVR1B, ACVR1C, ACVR2B, ACVRL1, ADA, ADAMTS13, ADAMTS7, ADIPOQ, ADK, ADORA2B, ADRA1B, ADRB1, AIMP2, AK2, AKR1A1, AKR1B10, AKR1C3, ALAD, ALB, ALDH1A2, ALDH9A1, ALKBH1, ALOX5, ALOX5AP, ANG, ANK2, ANK3, ANKH, APOA2, APOB, APOBEC3G, APTX, AQP1, AQP9, AR, ARHGEF10, ARID4A, ARRB1, ASCL1, ASPH, ASTL, ASXL1, AVP, AVPR1A, AVPR2, B3GNT8, BAD, BAMBI, BARD1, BASP1, BAX, BBOX1, BBS12, BCL11B, BCL2L1, BCL3, BCL6, BHLHE40, BHLHE41, BIN3, BMP1, BMP4, BMP5, BMP6, BNIP3, BRCA1, BST2, BTRC, C1QBP, C2CD3, C5, CACNA1A, CALCA, CAMK1, CAPZB, CAT, CAV1, CCBE1, CCN1, CCN2, CD2, CD300A, CD34, CD36, CD3E, CD4, CD40, CD74, CD8A, CDH11, CDO1, CEND1, CEP290, CHRD, CHRM3, CHST11, CLCN2, CLEC3B, CLP1, CNOT1, CNOT2, CNOT6L, CNTN2, CNTNAP2, COASY, COL11A1, COL18A1, COL5A1, COMT, CPQ, CREB3, CREBBP, CRHR1, CSF1, CSF2RB, CTHRC1, CTLA4, CTNNB1, CTSG, CX3CL1, CXCL13, CXCR2, CXCR3, CXXC4, CYP11A1, CYP2D6, CYP3A4, DAB1, DAB2IP, DAGLA, DCPS, DCSTAMP, DDC, DDR1, DDX23, DDX39B, DDX3X, DFFA, DGKD, DLG4, DLL1, DLX1, DLX2, DMPK, DMRT3, DMTN, DNMT1, DOCK2, DPEP1, DRD2, DSP, DUSP1, DUSP26, DVL3, E2F7, E2F8, ECE1, EGLN3, EIF2AK1, EIF2B2, EIF5A, EIF5A2, ELANE, ENG, EP300, EPB41L5, EPHA3, EPHA4, EPHB2, EPRS1, ERF, ETV4, EYA1, F10, F12, F2RL1, F7, FAM20C, FBL, FGF10, FGF8, FGF9, FGFR1, FGFR3, FGGY, FITM1, FITM2, FLAD1, FLCN, FLT3, FLT4, FMN2, FOXC1, FOXC2, FOXD1, FOXE1, FOXH1, FOXJ1, FOXP3, FRZB, FUCA2, FUT5, FUT8, FZD1, FZD2, FZD3, FZD4, FZD7, FZD8, G6PC3, GALK1, GALT, GAS6, GATA1, GATA2, GATA3, GATA6, GDNF, GFRA1, GGT1, GLI1, GLI2, GLI3, GLUD1, GNAT2, GPAT4, GPC3, GPD1L, GPER1, GPR55, GPT, GPX4, GREM2, GRIK1, GSC, GUCY2D, HAND2, HAS2, HDAC6, HEG1, HES1, HEY1, HEY2, HORMAD1, HOXA1, HOXA13, HOXA2, HOXA5, HOXB13, HOXB2, HOXB6, HPGD, HPN, HPRT1, HPSE, HRG, HSD17B11, HSD17B7, ID2, IGBP1, IGFBP7, IKZF1, IL12RB1, IL20RB, IL4, IRX1, ITPKA, JARID2, JUN, KCNH2, KCNMA1, KIF23, KIF26A, KLHL3, KLK8, KYAT1, LAMB2, LEF1, LGALS3, LHX6, LILRB1, LOX, LOXL1, LRP8, LTBP3, LTK, LYN, LYST, MAN2B1, MAN2B2, MAP2K1, MBD4, MDM4, MED1, MEF2C, MEFV, MESP1, MET, MKX, MOGAT2, MPC1L, MPG, MSX1, MSX2, MTHFD1, MTO1, MUSK, MUTYH, MYC, MYLK, MYO1C, MYOCD, NAA50, NAB2, NAV2, NKX2-5, NLGN3, NME8, NOD2, NOTCH1, NOTCH4, NOX1, NPM1, NPR2, NR1D1, NR1H3, NR2F2, NR5A1, NRP1, NUDT16, NUDT5, OGG1, OR2H2, OSR1, OXT, PARP10, PCYOX1, PDE2A, PDGFA, PDGFB, PDGFRB, PEX5, PGS1, PHYH, PIAS1, PKD1, PKD2, PLA2G6, PLN, PLOD3, PLPP7, PODXL, POLB, PPARGC1A, PRDM6, PRDM8, PRKD2, PRPS1, PRRX2, PSEN1, PTDSS1, PTN, PTPRO, RARB, RELN, RFTN1, RIPK1, RNF111, RP1, RPS6KA5, RXRA, S100A8, SCN1B, SERPINB7, SERPINF1, SHH, SIRT1, SIX1, SLC17A7, SLC27A5, SLC7A2, SLIT2, SNRPD3, SNX1, SOX18, SOX9, SPP1, SSC5D, ST3GAL4, SULF1, SULF2, SUPV3L1, TAS1R2, TBX1, TFAP2C, THBS1, TICAM2, TIRAP, TKT, TNMD, TP63, VASH1, WDR5, WNT2

Column: oncotarget-09-1063-s002.xlsx-Skin_Sun_Exposed_Lower_leg_GO-Unnamed_1
Caption: pairs of all tissues based on GO terms and KEGG pathways were shown in **Supplementary Table 1**
Genes (432): ADAM17, AK5, AKR1C3, ALOX5AP, AVPR2, BBOX1, BCL2, BCL2L11, BMP4, BNIP3L, C1QTNF1, CACTIN, CAMK1, CAT, CAV3, CCM2, CCN1, CD300A, CD34, CDH5, CDKN1B, CIAO3, CMKLR1, CNOT2, CNTNAP2, COA3, COL11A1, COL5A1, CRHR1, CSAD, CSF1, CTNNB1, CTNND1, CTSH, CYBA, CYP3A4, CYP3A5, DAGLA, DCAF1, DDR2, DDX3X, DLL4, DLX2, DNMT1, DPEP1, DRD5, DVL3, DYNC2H1, E2F8, ECE1, EDN1, EGLN3, EHD2, EIF5AL1, ELANE, ENG, ENPP1, EP300, ETV2, F7, FBXL15, FCER1A, FECH, FGF1, FGF7, FLT4, FOXA1, FOXC2, FOXL2, FTO, FZD2, FZD6, FZD7, GAL3ST3, GAS6, GATA2, GATA3, GATA6, GFRA2, GFUS, GGT1, GHR, GLI2, GLUD2, GPC3, GPR55, GPT2, GRIN3B, GSK3A, GTPBP8, HAND2, HDAC4, HEG1, HELLS, HES1, HEY2, HEYL, HIF1AN, HLA-DRB1, HMOX1, HOXA2, HOXA5, HOXB13, HPD, HPN, HPX, HSD17B3, HSD17B6, HSD17B8, HSD3B1, HTR6, ID4, IHH, IL12RB1, IL23A, IL24, IL3RA, ILK, IMPDH1, INHA, INHBA, INHBB, INPP5D, INSM1, IRX1, ISL1, ITGA2, ITGAV, JAK2, JAK3, JUN, KAT2B, KCNIP2, KDR, KIF7, KL, KLK8, KRT25, LAMB2, LEF1, LHCGR, LHX3, LHX6, LIF, LIPE, LOXL2, LPIN1, LPL, LRP5, LRP6, LRTOMT, LTA4H, LTBP3, LTK, MAN2C1, MAP2K1, MAP4K1, MAPK3, MAPK8, MCM7, MEF2C, MEGF8, MELTF, MESP1, MFNG, MGLL, MKX, MLH3, MLYCD, MMP2, MOGAT2, MPC2, MPV17, MSX1, MTHFD2L, MUL1, MYADM, MYB, NAV2, NAXE, NDRG1, NEU4, NIPBL, NKX2-5, NKX3-1, NLRX1, NME8, NOD2, NODAL, NOTCH4, NPAS3, NPHP3, NPNT, NPPB, NPR1, NR1D1, NR1H3, NR2F2, NR4A2, NRP1, NSD1, NTRK3, OGG1, OSR1, OSR2, P2RX1, P2RY1, PALM, PAN3, PANK4, PARP10, PARS2, PAX6, PDE2A, PDGFA, PDGFB, PDGFRA, PDGFRB, PER1, PEX6, PFDN6, PGR, PHB2, PHKG2, PI3, PITX2, PKD1, PKD2, PLA2G6, PLCE1, PLD3, PLGRKT, PLOD3, PMM1, PNKP, PODXL, POLG, POR, PPARA, PPARGC1B, PPCS, PPIA, PPP1R9B, PPP2CA, PRC1, PRDM6, PRDX5, PRELID1, PRKD2, PROX1, PSENEN, PTCH1, PTCH2, PTDSS2, PTEN, PTGR1, PTH1R, PTHLH, PTK2B, PTPRE, PTPRO, PXDN, PYGL, RAD9A, RAMP2, RAPGEF3, RARB, RBFOX2, RBKS, RBPJ, RC3H1, RELN, RFK, RFX3, RGCC, RGN, RIMS2, RIPK2, ROBO1, ROBO2, RORA, RPL38, RUNX1, S100A9, SCN1B, SELPLG, SEMA5A, SENP1, SEPHS2, SERPINE1, SFTPD, SGIP1, SGPL1, SHANK3, SHH, SHQ1, SIDT1, SIGIRR, SIK1, SIPA1L1, SIRT1, SIX1, SIX4, SKIC8, SLC11A1, SLC19A2, SLC1A1, SLC24A1, SLC27A2, SLC27A4, SLC37A4, SLC6A4, SLCO1B3, SLIT2, SLIT3, SLN, SMAD3, SMAD4, SMAD6, SMARCB1, SMC1A, SMC1B, SMO, SNAI2, SNCA, SNRNP200, SNX8, SORD, SORT1, SOX8, SOX9, SPDEF, SPIRE1, SPN, SPP1, SRF, SRSF6, ST6GALNAC6, STAT1, STAT6, STK36, STUB1, SULF1, SULF2, TAL1, TARBP2, TAS1R3, TBX1, TBX18, TBX2, TBX5, TCF21, TCF7L2, TESPA1, TFAP2A, TFAP2C, TFB2M, TGFB1, TGFB1I1, TGFB2, TGFB3, TGFBR2, THRA, THSD4, TICAM2, TIMP1, TIRAP, TLR1, TLR4, TLR6, TLR7, TMLHE, TMX3, TNF, TNFAIP3, TNFRSF11A, TNFRSF14, TNFRSF21, TNFSF12, TNFSF4, TNMD, TOPORS, TP53, TP63, TPH1, TPI1, TPST2, TRABD2A, TRAF2, TRIM27, TRMT112, TRMT61B, TSHZ1, TSHZ3, TULP3, TWF2, TWIST1, TXN, TYRO3, U2AF2, UBR2, UBR5, ULK2, UTS2, VAPB, VASH1, VEGFA, VEGFB, VEGFC, VIM, VLDLR, VPS52, WDHD1, WDR77, WFS1, WNK4, WNT11, WNT2B, WNT3, WNT4, WNT5A, WNT6, WNT7A, WNT9A, XDH, YWHAB, YWHAE, ZAP70, ZEB1, ZFPM1, ZFPM2, ZMPSTE24

Column: oncotarget-09-1063-s002.xlsx-Skin_Sun_Exposed_Lower_leg_KEGG-Table_S1_14_The_liquid_associated_gene_pairs_sorted_by_their_appearance_times_for_the_Skin_tissue_at_KEGG_pathways
Caption: pairs of all tissues based on GO terms and KEGG pathways were shown in **Supplementary Table 1**
Genes (9): BHLHE40, BMP4, CACNA2D3, CDO1, GGT1, GGT5, GLS, GLUD1, NOB1

Column: oncotarget-09-1063-s002.xlsx-Skin_Sun_Exposed_Lower_leg_KEGG-Unnamed_1
Caption: pairs of all tissues based on GO terms and KEGG pathways were shown in **Supplementary Table 1**
Genes (11): GGT1, GGT5, GGT7, GLUD1, GLUD2, GPX7, NR1D1, NXF1, PARD6A, PER1, SGCB

Column: oncotarget-09-1063-s002.xlsx-Thyroid_GO-Table_S1_15_The_liquid_associated_gene_pairs_sorted_by_their_appearance_times_for_the_Thyroid_tissue_at_GO_terms
Caption: pairs of all tissues based on GO terms and KEGG pathways were shown in **Supplementary Table 1**
Genes (567): A2M, AADAT, AANAT, ABAT, ABCC3, ABHD6, ABL2, ACER1, ACO2, ACOT4, ACSL6, ACSS1, ACTA2, ACTN2, ACTN4, ACTR3, ACVR1, ACVR1B, ACVR2B, ADAM17, ADAM8, ADAM9, ADAMTS9, ADAR, ADARB1, ADCY5, ADH4, ADH5, ADIPOQ, ADK, ADORA2A, ADRA2A, ADRB1, ADSL, ADSS1, ADSS2, AFG3L2, AGBL4, AGRN, AGT, AHI1, AICDA, AIF1, AK9, AKR1B10, AKR1C1, AKR1C3, ALDH18A1, ALDH7A1, ALDH8A1, ALDOB, ALKBH8, ALLC, ALOX15, ALOX5AP, ALOXE3, ANKRD33, ANP32B, ANXA11, ANXA2, AP1M1, AP3D1, AP4M1, APC, APC2, APEX1, APOA1, APOBEC3A, APOBEC3B, AQP1, AQP5, ARAF, ARCN1, ARG2, ARHGAP4, ARHGEF10, ARHGEF39, ARL2, ARRDC3, ASCL1, ASH2L, ASIC3, ASS1, ASTL, ASXL1, ATP6V0E1, ATP6V0E2, ATP6V1H, ATXN2, AUNIP, AURKB, AVIL, AVP, AVPR1A, AXIN1, BAAT, BAD, BARD1, BASP1, BAX, BAZ2A, BBS2, BCDIN3D, BCL2L11, BCL3, BCL6, BCOR, BDH1, BFSP2, BIK, BLM, BLOC1S3, BLOC1S5, BMP2, BMP4, BMP5, BMP6, BMP7, BMPR1A, BOK, BRCA1, BRPF3, C1QBP, C3, C5, CA2, CACNA1C, CACNG4, CADPS2, CALB1, CALM3, CAMK1D, CAP2, CARM1, CARS1, CASP8, CASP9, CASQ1, CATSPER2, CBS, CCDC47, CCDC66, CCL7, CCR2, CCR7, CD226, CD274, CD300A, CD34, CD37, CDC42BPA, CDH1, CDH13, CDK12, CDK5RAP2, CDK7, CDKN2A, CEND1, CEP63, CETP, CFLAR, CHAMP1, CHEK1, CHIA, CHP1, CHRDL1, CHRFAM7A, CHRM4, CHRM5, CHRNA10, CHRNA5, CHRNB1, CHST11, CIAO1, CITED2, CLIC4, CLN5, CLTRN, CMPK1, CNFN, CNOT3, CNOT6, CNTROB, COL18A1, COL4A3, COPRS, CPB2, CPEB1, CPEB4, CPS1, CPSF7, CREB3, CREBL2, CRHR1, CRIPTO, CRPPA, CS, CSF1, CTCF, CTCFL, CTH, CTRB1, CTRB2, CUL7, CYP1A1, CYP27B1, CYP2D6, CYP7B1, DAGLA, DAP, DBNL, DDAH2, DDC, DDIT3, DDO, DDX39B, DFFA, DHDDS, DHPS, DHRS2, DHX34, DHX9, DICER1, DLGAP5, DLX1, DMTN, DNA2, DNAAF11, DNAAF4, DNMT3A, DNPH1, DOLK, DPAGT1, DPCD, DRD4, DSCC1, DSP, DUSP26, E2F7, E2F8, ECRG4, EDNRB, EFNA4, EGF, EIF2AK1, ELAC2, EMG1, EPB41L5, EPRS1, ERCC4, ESR1, ETV2, ETV4, ETV5, EVL, EXOC5, EYA1, FA2H, FBXO32, FBXO5, FCER2, FCN1, FDPS, FECH, FGF10, FGF21, FKBP1A, FKBP1B, FLNA, FMN2, FNTA, FOLR1, FOXC2, FOXD4, FOXF1, FOXH1, FOXJ1, FOXS1, FRG1, FUCA2, FZD3, FZD4, GALK1, GALNT11, GAPDH, GATA2, GATA3, GBA2, GBA3, GBF1, GDF7, GDI1, GEMIN5, GFI1, GH1, GHRL, GIGYF2, GIMAP5, GK, GLDN, GLTP, GMPR2, GNAL, GNE, GOSR1, GOT1, GPAT2, GPAT4, GPD1L, GREM1, GRIK5, GRIN1, GSK3A, GSTA2, GSTK1, GSTM1, GSTM2, GTF3C3, GUCA1B, HAAO, HAND2, HAS2, HCFC1, HDAC4, HDAC5, HDAC6, HENMT1, HEY2, HEYL, HHEX, HIF1A, HMGA1, HMGA2, HMGCLL1, HMOX1, HOOK3, HOXA5, HRG, HRH2, HSCB, HSPA5, HTR1E, HTR2B, HTT, HVCN1, HYAL1, IDE, IDO2, IFNG, IFRD1, IFT20, IL10, IL13, IL15, IL17RA, IL18, IL1B, IL23A, IL4, INTS5, IRS1, ISCU, ITGA1, ITGB1, ITGB3, ITM2B, ITPR3, IVL, JAG1, JAK2, JARID2, JUP, KATNB1, KCNQ1, KDM6B, KDR, KIF11, KIF27, KIF2C, KLF4, KYAT3, LAMB2, LAMC1, LDLRAP1, LEP, LIG3, LLGL1, LOXL1, LRP6, LTA, LTF, LY6E, LYG2, MAEA, MAP2K5, MAPK3, MATN1, MAZ, MDM2, MED17, MEIOB, MESP1, METTL2A, METTL2B, METTL3, MICAL1, MKX, MLH3, MMAA, MMP7, MMS19, MOV10, MPC1L, MPC2, MPP7, MRM2, MSRB2, MSX1, MTHFS, MTO1, MTOR, MTPN, MYBL2, MYO5A, MYOCD, NAPB, NCMAP, NCOA1, NCOR2, NDEL1, NDFIP1, NDST1, NEDD4L, NEK2, NEK8, NEUROD1, NFE2L2, NISCH, NME5, NOC2L, NOD2, NOG, NOS1, NOS3, NOTCH1, NOTCH2, NPC1, NPM1, NR1D1, NR1H2, NRP1, NTRK3, NUMB, OAZ2, OGDH, OR2D2, OR51B4, OSR1, P2RY1, PAK1, PALM3, PANK2, PAPSS2, PARK7, PAX6, PAX8, PDCL3, PDE1A, PDE4B, PDGFRA, PDGFRB, PEX10, PEX14, PEX16, PEX5, PGS1, PHAX, PHF2, PHPT1, PHYH, PIAS3, PLA2G10, PLA2G4E, PLD6, PLK4, PLTP, PLXNA4, PNPT1, POFUT1, POLR1B, POT1, PPARG, PPIA, PPIF, PPM1A, PRDX5, PRKCI, PRKCQ, PRSS1, PSD4, PSEN1, PTK2B, PTPN11, PUS3, PYGO2, RAB20, RAB38, RAB39A, RAB3A, RALGAPA1, RALGAPA2, RBKS, RFX3, RNF10, ROBO2, RPP14, RPS14, RPS15, RPS6KA4, RPS6KB1, RSPO2, RTN4RL1, SDS, SELENOS, SEMA5A, SERPINE1, SEZ6L, SGIP1, SIX1, SKI, SLC13A4, SLC14A1, SLC19A3, SLC1A4, SLC22A5, SLC25A42, SLC26A4, SLC26A7, SLC30A2, SLC3A2, SLC44A4, SLC5A5, SMC3, SNAI2, SOD1, SPAG5, SPDEF, STAG3, STAR, SUCLG1, SYCE2, SYCE3, SYK, SYVN1, TAX1BP3, TDRD12, TERF2IP, TGFBR2, TLE5, TLR2, TNFSF9, TRIP12, UGGT2, UQCR10, UQCRB, UQCRC1, WIZ

Column: oncotarget-09-1063-s002.xlsx-Thyroid_GO-Unnamed_1
Caption: pairs of all tissues based on GO terms and KEGG pathways were shown in **Supplementary Table 1**
Genes (577): ACER3, ACSS2, ACVR2A, ACVR2B, ADH6, ADRA2A, ADRA2C, ADSS1, AGBL5, ALDH3A2, ALDH5A1, APEX1, APOBEC3B, APOBEC3D, APOBEC3G, ASL, ASS1, ATP6V0E2, ATP6V1G1, ATP6V1H, AVP, AVPR1B, BAAT, BBS4, BCL2L1, BCL2L11, BICD1, BLOC1S5, C1QTNF1, CARS2, CCL24, CCR7, CD300A, CDK13, CDK5R1, CDK5RAP2, CHDH, CHORDC1, CHRFAM7A, CIAO3, CLIC4, CMYA5, CNOT9, CPB2, CPEB2, CPS1, CRIPTO, CTCFL, CTH, CTNS, CTR9, CUBN, CX3CL1, CYP1A1, CYP3A4, DAB2IP, DAND5, DCAF1, DCSTAMP, DDAH1, DFFA, DGAT1, DGAT2, DHX33, DLG1, DLX2, DLX5, DMD, DNAAF11, DNAJB6, DNMT3B, DPM2, DRD2, DYNC1H1, EDN3, EHD2, ENTPD4, ESCO1, ETV4, ETV5, EXOC5, EXOSC3, FANCC, FBXW8, FCER1A, FGF10, FGF2, FGFR1, FGFR2, FLCN, FOXH1, FOXJ1, FRMPD2, FZD6, GAL, GAS2L1, GATA3, GBA3, GCG, GCNT1, GDF6, GDF7, GDF9, GFAP, GGPS1, GGT1, GIMAP5, GLA, GLRB, GNAI2, GNAL, GNAS, GNB1, GNG2, GOT2, GPAT2, GPC3, GPD1, GPD2, GRIK5, GRK1, GSK3A, GSTM1, GSTM3, GTF3C4, GUK1, HCFC1, HDAC4, HDAC5, HDAC6, HEY1, HEYL, HGF, HHIP, HIF1AN, HIPK1, HLX, HMG20B, HMGA1, HMGB1, HMGCL, HNRNPK, HNRNPL, HOXA5, HRH2, HTR1B, HTR5A, HUWE1, HYAL2, IDO2, IGF2, IGHMBP2, IL15, IL1B, IL23R, IL5, ILK, IMPDH1, IMPDH2, INPP5K, INPPL1, IRF4, ISL1, ITGA1, ITGAV, ITGB1, ITGB3, JAG1, JSRP1, KATNB1, KCNE1, KCNQ1, KDM7A, KIF3B, KNSTRN, KRT1, KYNU, LAMB2, LCE6A, LDB1, LDHC, LEF1, LEP, LGALS3, LIPE, LOXL2, LPXN, LRP6, LTA, MACF1, MAP3K9, MAP9, MAPK3, MAPK7, MASP2, MED1, MEF2A, MESP2, METTL1, METTL2A, METTL2B, MGLL, MGME1, MICAL1, MICAL2, MIEF1, MIXL1, MKKS, MLH3, MMAB, MMACHC, MMP11, MPC2, MPP7, MPST, MPV17L, MRM2, MSH6, MSRB3, MT1E, MT3, MTHFSD, MTMR4, MTOR, MVD, MVK, MYADM, MYB, MYD88, MYH9, MYO1E, MYRF, NAGA, NANP, NBAS, NCBP1, NECTIN1, NEK2, NELFB, NF2, NFIB, NFKB1, NFS1, NFU1, NGFR, NLGN1, NLRP12, NME5, NOD2, NODAL, NOG, NOS1, NOS3, NOTCH1, NPC1, NPC2, NPHP3, NPM1, NPPC, NR1H2, NRCAM, NRP1, NSUN2, NT5M, NTRK1, NTRK3, NUBP1, NUDT16, OCLN, OFD1, OGA, OR51B4, OR52D1, OXTR, P2RY1, PABPC1, PADI4, PAOX, PARK7, PARS2, PAX6, PCF11, PCK1, PCM1, PCSK6, PDE1A, PDE1B, PDGFRB, PDHA1, PELI1, PELI3, PEX5, PEX7, PGLYRP3, PHF8, PIAS1, PIGL, PIGU, PIK3CD, PIK3CG, PLA2G10, PLA2G4F, PLA2G7, PLPP3, PLPP7, PLXNA4, PMEL, PNP, PNPT1, PODXL2, POFUT2, POLR2M, PON3, POR, POU5F1, PPARA, PPAT, PPM1F, PPP2R3A, PPP3CA, PPT1, PRELID1, PRKAR2A, PRKCQ, PRMT5, PRSS3, PSME4, PTH, PTHLH, PTK2B, PTPMT1, PTPN11, PTRH2, PTTG1, PVR, PYCARD, PYGO2, QPCT, RAB25, RAB39A, RAB7A, RAB8B, RACK1, RALGAPA2, RALGAPB, RANBP1, RAPGEF1, RB1, RBPJ, RCOR1, REST, RET, RFX3, RGCC, RGPD4, RHOA, RNASEH2B, RNPS1, RPL12, RPL18A, RPL19, RPL3, RPL4, RPS14, RPS16, RPS17, RPS5, RPS6KA2, RPS6KA4, RPS6KA5, RPS6KB1, RPTOR, RRM2, RSPO2, RTN4RL1, SALL1, SAP30, SCARF1, SCN1B, SCN8A, SDAD1, SEH1L, SELENOS, SEMA3A, SERINC5, SERPINE1, SERPINF2, SETD2, SF3B2, SHMT1, SIGLEC15, SIRT1, SIRT3, SIRT4, SIX3, SKI, SLAMF8, SLC11A1, SLC16A7, SLC1A4, SLC22A16, SLC26A2, SLC26A7, SLC26A8, SLC27A2, SLC27A5, SLC30A3, SLC30A4, SLC35B2, SLC35H1, SLC38A3, SLC5A7, SLC6A12, SLC6A15, SLC6A17, SLC6A8, SLC7A9, SLIT2, SLITRK5, SLN, SMAD1, SMAD3, SMARCA4, SMARCB1, SMO, SMPDL3A, SNAI2, SNAPIN, SNTA1, SNUPN, SNX25, SOAT2, SOCS4, SORD, SOX17, SOX2, SOX6, SPAG5, SPAST, SPDEF, SPINK1, SPRY2, SPTAN1, SPTBN2, SREBF2, SRF, SRGAP2C, SRI, SRM, SRPX, SRR, SSR4, ST3GAL6, STAR, STAT5B, STK36, STOML2, STRA6, STRAP, STX5, STXBP1, STXBP2, SUFU, SULT1A4, SUPV3L1, SURF1, SYCE3, SYNE1, TAC1, TAC4, TACR1, TACR2, TADA3, TAF1C, TAS1R3, TAX1BP3, TBC1D7, TBX1, TBX18, TBX2, TBX20, TBX3, TCF21, TCF7L2, TCP1, TDRD5, TENM4, TFAP4, TFF2, TG, TGFB1, TGFBR1, TGFBR2, TGFBR3, TGS1, TH, THBS1, THNSL2, TICAM2, TIPARP, TIRAP, TLN1, TMED9, TMEM165, TNF, TNFAIP3, TNKS, TOLLIP, TOP2B, TOPORS, TP53, TP53RK, TP63, TRAM2, TRDMT1, TRIB1, TRIM16, TRIM37, TRIM63, TRIM9, TRMT10C, TRMT44, TRMT61B, TSHZ3, TSPAN32, TSPO, TTPA, TUSC2, TUT4, TWIST1, TXK, TYMS, UBA2, UBC, UBR1, UBR5, UCHL1, UCK1, UCP2, UGP2, ULK1, UNC13B, UPK3A, UQCRB, UQCRC1, UQCRH, USP17L2, UTP11, UTS2, VCP, VEGFA, VGF, VPS33A, VPS52, WAPL, WDR82, WFS1, WNT4, WNT7A, WNT7B, WNT8A, WNT9A, WNT9B, WRAP53, WRNIP1, WT1, WWTR1, XCL1, XRCC4, XYLB, YIPF6, ZAP70, ZDHHC21, ZFHX3, ZMYND10, ZNF503, ZP3

Column: oncotarget-09-1063-s002.xlsx-Thyroid_KEGG-Table_S1_16_The_liquid_associated_gene_pairs_sorted_by_their_appearance_times_for_the_Thyroid_tissue_at_KEGG_pathways
Caption: pairs of all tissues based on GO terms and KEGG pathways were shown in **Supplementary Table 1**
Genes (25): ADCY5, ALDH3A1, ARAF, ATP6V0E2, ATP6V1B2, BDH1, BDH2, CA1, CA2, CA5B, CACNA1B, CDKN2A, CELA3A, CELA3B, CLCA1, CPA1, CREB3, GDF7, HDAC4, ITPR3, KDR, MAFA, NME5, PPARG, TAF13

Column: oncotarget-09-1063-s002.xlsx-Thyroid_KEGG-Unnamed_1
Caption: pairs of all tissues based on GO terms and KEGG pathways were shown in **Supplementary Table 1**
Genes (26): ATP6V1G1, CA12, CA7, CEL, CLCA1, CPS1, CTRB1, HDAC7, HMGCL, IRS1, MAPK3, METTL2B, MTOR, PAX6, PNP, PPP3CA, PRSS1, PRSS3, PTTG1, RAB8A, SLC26A3, SLC4A1, SOCS2, TAF4, TCF7L2, TGFBR1

Column: oncotarget-09-1063-s002.xlsx-Whole_Blood_GO-Table_S1_17_The_liquid_associated_gene_pairs_sorted_by_their_appearance_times_for_the_Whole_Blood_tissue_at_GO_terms
Caption: pairs of all tissues based on GO terms and KEGG pathways were shown in **Supplementary Table 1**
Genes (563): AADAT, AAMDC, ABAT, ABCC2, ABCG1, ABCG2, ABCG8, ABHD5, ABR, ACE, ACHE, ACMSD, ACO1, ACSL3, ACTA2, ACTN2, ACVR1, ACVR2A, ADA, ADAM17, ADAM8, ADAM9, ADCY2, ADCYAP1, ADH7, ADIPOQ, ADM, ADORA2A, ADORA2B, ADORA3, ADRA1A, ADRA2A, ADRA2C, ADRB1, ADSS2, AGL, AGO2, AGO3, AGPS, AGT, AGTPBP1, AGTR1, AGXT, AGXT2, AIF1, AIP, AKAP10, AKAP6, AKR1C1, AKR1C2, AKR1C3, AKR1C4, AKT2, ALB, ALDH6A1, ALDH8A1, ALDOC, ALOX12B, ALPK3, ALPL, AMD1, AMER1, ANGPT1, ANGPTL3, ANK2, ANKS1A, ANXA1, APC, APLN, APOA2, APOA4, APOBEC3C, APOBEC3F, APOC3, APOD, APP, AQP7, AQP9, ARAP1, ARFGEF1, ARG1, ARHGEF12, ARID4A, ARID4B, ARL3, ARPC2, ASB4, ASCL1, ASCL2, ASIP, ASPDH, ASPH, ASTL, ATP1A2, ATP2C1, ATP7B, AVPR1A, AXIN2, AZU1, B3GNT2, B4GALT1, BACE2, BAD, BAG6, BAMBI, BASP1, BAX, BBC3, BBS10, BBS7, BCAR1, BCAT1, BCHE, BCL10, BCL11B, BCL2, BCL6, BEX3, BFSP1, BGLAP, BHMT, BIRC2, BLM, BLOC1S3, BMP2, BMP4, BMPR1A, BNIP3, BNIPL, BRK1, BST2, C1GALT1, C1GALT1C1, C3, C4BPB, C5AR2, C6, CA2, CACNA2D2, CACYBP, CALR, CAMK2G, CAMSAP3, CAP1, CARM1, CARTPT, CASQ2, CAV1, CBS, CCL2, CCL21, CCN1, CCR2, CCR7, CD300A, CD34, CD36, CD4, CD74, CDC34, CDC42, CDC42EP2, CDK5, CDK7, CDKN1B, CDKN2A, CECR2, CHKA, CHM, CHMP5, CHPT1, CHRM4, CHRNB2, CLTC, CLTRN, CLU, CMYA5, CNEP1R1, COBL, COL4A5, CORO1A, COX10, CPB2, CPEB1, CPEB2, CPEB3, CPOX, CRBN, CRHR1, CRYAA, CSF3, CSRP3, CTDP1, CTF1, CTNNA2, CTNNAL1, CTNNB1, CTR9, CUL3, CWC22, CX3CR1, CXADR, CXCR1, CXCR3, CXCR4, CXXC4, CYB5A, CYP11A1, CYP1A1, CYP1A2, CYP26A1, CYP2D6, CYP39A1, CYP3A4, CYP4F2, CYSLTR1, DAB1, DAND5, DDC, DDIT3, DDX39B, DDX3X, DEGS2, DES, DHFR2, DICER1, DLAT, DLG4, DLST, DMGDH, DMRT2, DMTN, DNAJB2, DNAJC5, DPAGT1, DPM1, DPPA3, DPYD, DSP, DUOX2, DUSP22, DUSP28, ECE1, ECRG4, EGF, EGFL7, EGR1, ELAPOR1, EN1, EPB41L5, ERCC2, ERO1A, ESR1, FADD, FAR1, FAS, FBN2, FCER1A, FCER1G, FER, FERMT3, FGF2, FGF21, FGFR2, FGFR3, FH, FHL1, FHL2, FKBP1B, FLT1, FLT3, FMO2, FNBP1L, FNDC3A, FNIP1, FOXA1, FOXP3, FOXP4, FURIN, FZD3, FZD7, GABPA, GALNT1, GALNT14, GALNT2, GALNT3, GALNT7, GAS2L1, GATA1, GATA2, GATA3, GCM1, GDF9, GJA1, GLDN, GLRX2, GLUL, GNPAT, GNS, GPI, GPX1, GREM1, GRK2, GRK5, GRK6, GSC, GSK3A, GSK3B, GUCY1A1, GUCY2C, GUK1, GXYLT1, GYG2, HAL, HAO1, HAS1, HAS2, HBEGF, HCK, HDAC2, HENMT1, HES1, HEY2, HEYL, HGD, HHEX, HIP1, HLA-A, HMGB1, HMGB2, HOXA9, HOXC11, HPD, HPX, HS3ST5, HSD17B6, HSP90AA1, HSPA1B, HSPB1, HSPB7, HSPH1, HTR2B, HYOU1, IDH3A, IDNK, IFNG, IFT20, IKZF1, IL12B, IL12RB1, IL17C, IL1B, IL21, IL33R, IL4R, INS, IRAK3, IREB2, JAG2, JAK2, JAK3, JAM3, JAML, JUP, KATNA1, KATNAL1, KCNE2, KCNH2, KCNJ11, KCNMA1, KCTD11, KDM3A, KDR, KIT, KLF13, KLK5, KYAT1, KYNU, LAMTOR5, LBP, LCN2, LDLRAP1, LEP, LIF, LIG4, LIPF, LIPG, LLGL1, LPAR1, LPCAT2, LRP4, LRP6, LRRK2, LTB, LTBP3, LTF, LYPLA1, LYST, MAOB, MAP2K2, MAP2K4, MAP2K6, MAPK1, MAPK14, MAPK8IP2, MBD4, MBNL1, MDH1, MDH1B, MED1, MED31, MEF2C, MESP1, MGST1, MKKS, MLC1, MLYCD, MMP7, MPP7, MPST, MTM1, MTMR6, MTRR, MUL1, MYBPC3, MYH6, MYLIP, MYLK, MYO5A, NAPA, NCK2, NDEL1, NEDD4, NEURL1, NF1, NFASC, NFKB1, NIPBL, NLGN3, NME8, NPNT, NPPB, NPR3, NPTN, NR0B2, NR1H4, NSMCE2, NSRP1, NT5M, NTF4, NTN1, NTRK2, NUP210L, OBSL1, OLIG2, OSBPL7, OSBPL8, OSR2, OVOL2, OXT, OXTR, PCSK1N, PDCD6, PDE4D, PDGFA, PDGFB, PDXK, PFN2, PI3, PIK3CD, PITX2, PLAAT1, PLPP7, PODXL, POLRMT, PPARG, PPM1B, PPM1D, PPM1M, PPP1R12A, PPP2CA, PPP2R5A, PPP6C, PRKAA1, PRKAG2, PRKAR1A, PRKAR1B, PRKCD, PRKCZ, PRKD2, PSEN1, PSME4, PTEN, PTGIR, PTGS2, PTP4A3, PTPN2, PTPRD, PTPRO, PUS1, PYCARD, RAB13, RAB33B, RABGAP1L, RAD1, RAD9A, RAG1, RBBP8, RBM11, REG3G, RELN, REST, RGS16, RGS17, RGS18, RGS2, RGS5, RGS6, RGS9, RIDA, RILP, RNF8, RPE65, S100A8, S100A9, SEC16B, SERINC1, SF3A1, SF3A2, SH3YL1, SKI, SLC1A4, SLC25A6, SLC30A1, SLC35A3, SLC36A4, SLC6A4, SLC75A1, SNX1, SNX16, SNX6, SOD2, SOX2, SOX8, SPIRE1, SPTB, STAG3, STAT5A, STXBP1, TAT, TBC1D14, TBC1D25, TBCC, TBPL1, TBX1, TBX21, TCF7L1, TESC, TGFB1, TLR2, TRAF2, TRAF4, XRCC5

Column: oncotarget-09-1063-s002.xlsx-Whole_Blood_GO-Unnamed_1
Caption: pairs of all tissues based on GO terms and KEGG pathways were shown in **Supplementary Table 1**
Genes (588): AASS, ACOD1, ADAM17, ADRA1A, ADRA2C, ADRB2, AGO3, AGXT2, AKAP6, AKR1C4, ALDH5A1, ALOX12B, ALOX15, ANGPT1, APOA1, APOA4, APOC3, APOH, APOM, ARG1, ARHGEF12, ATP1A2, ATP2A1, ATP2B2, BBC3, BBS7, BCAT2, BCL10, BCR, BMP4, BNIP3L, C5, C6, C9, CA2, CARTPT, CAV2, CAV3, CCND1, CD34, CD59, CD74, CDC42EP2, CDC42EP4, CHID1, CHPT1, CHRM5, COBL, COL14A1, CORO1B, COX15, CPEB2, CPEB3, CRYAA, CSK, CTH, CTHRC1, CTNNAL1, CUL3, CXCR2, CYB5R3, CYP11A1, CYP1A1, CYP3A5, CYP4V2, DICER1, DIRAS3, DLL1, DMGDH, DMTN, DPEP1, DPM1, DPM2, DPPA3, DPYS, DYNLT1, EAF2, EDARADD, EED, EFNA4, EGF, EGLN1, EGR1, ELAPOR1, EML4, EPHA2, ERCC2, ERO1A, F12, F2RL1, F2RL3, FADD, FAM20A, FASLG, FBXO11, FBXO31, FCER1G, FECH, FGF2, FGF23, FGFR4, FHOD3, FLCN, FMN1, FNIP1, FNTA, FOXP2, FOXP3, FZD6, GAS2L1, GAS6, GATA2, GATA3, GBA1, GHRL, GIMAP5, GJB2, GLI1, GLYAT, GNPAT, GPCPD1, GPLD1, GPRC5B, GREM1, GSC, GSK3B, GSTO2, GYG2, HAO1, HAS1, HAS2, HCLS1, HES1, HES5, HEY2, HEYL, HHEX, HLA-DMA, HMGB2, HOGA1, HOXA11, HPD, HPN, HRAS, HS6ST1, HSD17B11, HSP90AB1, HSPA1B, HSPA8, HSPH1, HTR2B, HYAL1, IFNG, IGF1, IL10, IL13, IL17C, IL1B, IL21, IL23A, IL6ST, IL7, INHA, INPP5D, INS, IRAK3, IRS2, ITCH, ITGAV, ITM2B, IYD, JAK2, JAK3, JAM3, JMJD6, JUP, KATNAL1, KCNE2, KCNH2, KCNJ11, KCNJ8, KCNQ1, KDM1B, KDM3A, KEL, KITLG, KLB, KLF13, KLF4, KLK2, KYNU, LAMB1, LBP, LEP, LIG4, LIPE, LMO2, LPCAT2, LRP6, LTB, LTBP1, LYPLAL1, MAD1L1, MAOB, MAP2K7, MAPK1, MBD5, MDH1B, MDH2, ME1, ME2, ME3, MEF2C, MGST1, MKKS, MKNK1, MPHOSPH8, MPST, MT1E, MT1F, MT3, MTM1, MTMR4, MTRF1, MUC21, MYBPH, MYC, MYH7, MYL1, MYL2, MYL3, MYL9, MYO1E, NAMPT, NAPB, NCF2, NCK2, NDFIP1, NDP, NFASC, NFIX, NFKB1, NHERF1, NHERF4, NKAP, NKX2-6, NLRP1, NME8, NMU, NNT, NOC2L, NOD2, NODAL, NOX1, NPFF, NPHP3, NPNT, NPPC, NPR3, NR0B2, NR1H3, NR1I2, NT5M, NTRK1, NTRK2, NUAK2, NUDT1, NUDT12, NUDT7, OLIG2, OMA1, ORM2, OXR1, OXT, P2RX1, PAFAH1B1, PAOX, PARP1, PAX8, PBX1, PCOLCE2, PCSK1N, PCSK6, PCSK9, PCYT1A, PDE5A, PDGFA, PDGFB, PDGFRB, PDIA4, PDXP, PERP, PF4, PGAP1, PGD, PGGT1B, PGLYRP4, PHKB, PIK3CA, PIK3CB, PIK3CD, PITX2, PKD1, PKP3, PLA2G7, PLAAT1, PLCB1, PLN, PNPLA2, PNPLA8, PODXL, POLR2M, POR, POU4F1, POU4F3, PPARG, PPARGC1B, PPP1R9B, PRDX6, PRKAR1B, PRKAR2A, PRKCD, PRKD2, PROX1, PRR5, PRR5L, PSEN1, PSMC6, PSMF1, PTEN, PTGDR2, PTGER4, PTGFR, PTK2B, PTP4A3, PTPN1, PTPN22, PTPRC, PTPRD, PTPRJ, PTS, PUS3, PXN, RAB33B, RAB8B, RALGAPB, RAMP1, RAMP2, RAP1A, RARA, RARRES2, RBFOX2, RBM11, RBM4, RBPJ, RELA, RELN, RETN, RGS14, RGS18, RGS2, RGS6, RGS9, RGSL1, RILP, RIPK1, RIPK3, RNF10, RNF2, RPE65, RPGR, RPS6KA2, RSPO1, RUNX1, RYR2, S100A9, SALL1, SAMSN1, SCARF1, SCLT1, SCN1B, SCN4B, SCPEP1, SCRIB, SDC1, SELE, SERPINE1, SERPINF2, SERPINH1, SFRP1, SFTPC, SGIP1, SHANK1, SHANK3, SIPA1, SIRT1, SKIL, SLC11A1, SLC14A1, SLC18A2, SLC1A4, SLC22A1, SLC22A17, SLC2A1, SLC35B4, SLC36A2, SLC36A4, SLC38A3, SLC3A2, SLC51B, SLC7A10, SLC8A3, SLC9A1, SLIT2, SLU7, SLX1A, SMAD2, SMC5, SMO, SMUG1, SNAI1, SNCA, SNX13, SNX14, SNX16, SNX33, SNX6, SNX8, SOCS3, SOD1, SOX17, SOX18, SOX6, SOX8, SOX9, SPARC, SPAST, SPIDR, SPINK1, SPINT1, SPIRE2, SPTLC1, SPTLC2, SRC, SRGN, SRM, SRP9, SSH1, SSH2, ST3GAL3, ST6GALNAC4, STAR, STAT5A, STAT5B, STAT6, STK11, STOML2, SUCLG2, SULT2A1, SUMO1, SYCE3, SYCP2, SYCP3, SYK, SYNDIG1, SYT2, TAC1, TAC4, TACSTD2, TAL1, TAT, TBC1D14, TBC1D25, TBC1D7, TBCD, TBX2, TBX21, TBXA2R, TCAP, TDG, TDO2, TDRD9, TEC, TENM2, TFB2M, TFE3, TFF2, TGFB1, TGFB1I1, TGFB2, TGFB3, TGFBR1, TGFBR2, TGM2, THBS4, THOC5, THOC7, THPO, TIA1, TICAM2, TINF2, TJP1, TLR2, TLR3, TLR4, TLR8, TMEM100, TMEM109, TMEM165, TMEM59, TMEM86B, TMF1, TMOD2, TNF, TNFAIP3, TNFRSF1A, TNFRSF9, TNFSF13, TNFSF4, TNNC1, TNNI1, TNR, TOP1, TOR1B, TOR4A, TP53, TP53INP1, TP63, TP73, TPO, TPR, TPST2, TRABD2A, TRAF2, TRAF4, TRDN, TRIM15, TRIM27, TRIM9, TRPV1, TSHZ3, TSPO, TSSK4, TST, TTC8, TTPA, TUT4, TWF2, TWIST2, UBE2B, UBR5, UCHL1, UCP2, UGCG, UGT2B4, UGT3A2, UNC5B, UPB1, UROC1, USP33, USP6NL, UTS2, VAMP7, VANGL2, VEGFA, VIL1, VNN1, WASL, WDR19, WFS1, WIPI1, WNT11, WNT2, WNT2B, WNT3, WNT4, WNT5A, WNT9B, XCL1, XRCC4, XRCC6, YBX1, YWHAB, YWHAE, ZFPM1, ZFYVE16, ZNF268, ZPBP2
